Paper: PMC12173678
Source: Rummagene, which extracts columns of genes from supplementary tables. Genes are given as human symbols even where the study used another organism, and not in the table's order.

Column: mmc2.pdf-2-Unnamed_0
Genes (10): SP5 HIGD1B MAP1LC3B2 RPL17-C18orf32 PRICKLE1 VGLL1 BRME1 MTM1 TANGO6 DNAJC24

Column: mmc2.pdf-3-LOC102724889
Genes (17): C2CD2L NTNG2 SMIM1 SOCS4 HELLS RFTN2 ASTE1 NKD1 CFAP68 SH3GL2 THEMIS2 NECTIN3 EPGN PRELID2 RGS12 DDX10 MAGOHB

Column: mmc2.pdf-4-Unnamed_0
Genes (12): SOX6 C3 ANKRA2 AADAC POU2F1 TBC1D23 PNO1 ADAM28 DDIAS CCDC169 VTI1A PMS1

Column: mmc2.pdf-5-Unnamed_0
Genes (12): HES7 PLEKHG2 FOXP1 GPR61 LSM8 ACTR8 ARHGAP26 ANP32E TMEM240 ALOX5 TMEM191B SATB1

Column: mmc2.pdf-6-LAMA5-AS1
Genes (16): NRIP3 S100A7 TFAM DPH6 PDIA2 AGR2 STRADB TMEM156 APOBEC3H GSKIP ZNF684 CMTR2 FPGT ABHD5 TRAPPC2 RPRML

Column: mmc2.pdf-7-Unnamed_0
Genes (18): ZFP69 CNGB1 MYB GEMIN7 HSF2 SPMIP3 FAM241B DCBLD2 ERI1 WTIP CYP3A7 MTFMT PER1 LYRM7 RNF112 TARS1 AK9 GEN1

Column: mmc2.pdf-8-ENSG00000261613
Genes (20): TMEM60 HERC6 METTL6 TAGLN NRGN PAMR1 THOC5 SULT1A4 C8orf76 DZIP1L GATD3 SH3KBP1 FBXO5 PDK3 MTAP TMEM182 MCTS2 TMX3 CNOT7 NR6A1

Column: mmc2.pdf-8-Unnamed_0
Genes (19): THOC5 DZIP1L NR6A1 FBXO5 PDK3 MTAP TMX3 PAMR1 GATD3 SH3KBP1 TMEM182 TAGLN CNOT7 C8orf76 METTL6 NRGN SULT1A4 HERC6 TMEM60

Column: mmc2.pdf-9-PPM1D
Genes (14): AP1S2 LY75 RNF157 SCML2 SERTAD2 DNAJB4 PATL2 ASCL2 NOTCH2 ZNF611 FGF1 PAAF1 DYNC1LI1 SPRR2E

Column: mmc2.pdf-10-PRPH
Genes (14): TTBK2 GCOM1 DNAJB14 TRMT11 COX6B2 TUSC2 PLAT CYP2U1 ZNF776 ABHD14A PFKFB4 PABIR3 FSCN2 FBXL17

Column: mmc2.pdf-11-RPSAP52
Genes (16): RTF1 CSF1R DOK1 COMMD3-BMI1 ASAH2B CLEC3B SPON2 ZFAT ELOVL5 CYP2E1 ZKSCAN8 LTV1 SMARCA1 H3C13 BSN FASTKD5

Column: mmc2.pdf-12-Unnamed_0
Genes (16): SPRY1 RTTN BTRC ALOX15B PPARGC1A MIS18BP1 ALKBH8 NECAB1 HEXA NDUFAF1 CIART FBXW10B VWA7 CNST SLC38A9 BORCS5

Column: mmc2.pdf-13-Unnamed_0
Genes (12): MAP3K3 LSM14A FBXO4 GLCE ETS1 OPHN1 PPFIBP2 ASB18 STAC TYW5 TCP10L POLR3C

Column: mmc2.pdf-14-ENSG00000154839; mmc2.pdf-14-SKA1
Genes (25): PLEKHB1 GPBP1 C1orf159 TRAF5 ARK2N GABPA CPLANE1 CAMK2A PMP22 CDCA7L MUC16 C5orf34 ITSN2 IMPACT SMC1B CCDC88C HEYL ALG13 A1BG FGFR1OP2 SSB PIK3C2A MVB12A BTBD18 OTUD3

Column: mmc2.pdf-15-ENSG00000157036
Genes (23): BTBD8 DEPDC1 USP54 ALK PNMA6A UBA2 EPG5 TNNT2 ATF6 BRIP1 CPAP CENPS-CORT AREL1 PDP2 PLA2G2A BRPF3 COX7A2L LAMTOR5 ZNF212 PLD1 ESCO2 TMEM11 AIMP1

Column: mmc2.pdf-15-EXOG
Genes (22): AREL1 PLD1 PLA2G2A PDP2 COX7A2L DEPDC1 BRPF3 CENPS-CORT CPAP EPG5 USP54 LAMTOR5 ZNF212 BRIP1 ESCO2 ATF6 UBA2 TMEM11 ALK AIMP1 PNMA6A TNNT2

Column: mmc2.pdf-16-ENSG00000229205; mmc2.pdf-16-LINC00200
Genes (29): NFRKB CEP72 ERLIN2 SEPTIN1 USP17L2 FAM91A1 FYTTD1 UIMC1 UBR1 ANLN MYL9 SEPHS1 SPATA6L LIPT2 IFITM2 PDPN GBP3 SMAD9 EIF2AK2 EXOSC1 SETBP1 PLXNC1 TTPAL THAP2 RPL39L LMCD1 CCDC121 PAPOLG TBC1D13

Column: mmc2.pdf-17-LINC01563
Genes (18): LGALSL LRRC8E GPC3 SLC35E4 ANKRD12 RESF1 ZBTB7C AK1 KCTD10 ULK2 MFSD8 UBR7 TMEM160 SESTD1 PRX PTCD2 CDIN1 TNFRSF14

Column: mmc2.pdf-18-ENSG00000197568
Genes (24): MBLAC1 SLC16A10 SPOPL GJA9 LYPD5 TRPM2 PPM1H WDR11 SLC2A8 H3C2 SIGLEC7 IFIT3 C3orf49 WDR19 TIMM23B ZNF548 ZNF451 SFXN3 MTF2 PDCL3 GPR20 SNIP1 ATP6V0A1 ACY3

Column: mmc2.pdf-18-HHLA3
Genes (23): ZNF451 PDCL3 SLC16A10 MTF2 SLC2A8 PPM1H ACY3 ZNF548 TRPM2 MBLAC1 TIMM23B SIGLEC7 WDR19 LYPD5 IFIT3 SFXN3 WDR11 GPR20 GJA9 ATP6V0A1 C3orf49 SNIP1 SPOPL

Column: mmc2.pdf-19-ACP2
Genes (17): CPEB4 ARHGAP40 GSDMC SIRT4 N4BP3 ZRANB3 CEP112 C5orf22 FRMD8 POLK GRIN1 TENT2 FASTKD2 SLC16A11 IFNL3 SLC25A45 KCNIP3

Column: mmc2.pdf-20-SNAI3-AS1
Genes (13): C1QTNF12 METTL4 TBC1D7-LOC100130357 C4orf33 METTL8 FKBP10 GP1BB PAQR5 NDUFB5 CSDC2 TMEM192 MKLN1 WDR89

Column: mmc2.pdf-21-LINC00479
Genes (18): FOXP3 BBX P2RY11 SYT3 SPACA9 NUDT13 TMEM154 S1PR4 KLK13 ATP6V1G2 FAM174B TMEM35B POLB HSFX4 HSPB3 QNG1 TMEM139 SLC10A7

Column: mmc2.pdf-24-Gene_Symbol
Genes (30): TGM3 KPRP HPX DCD TGM1 SPRR2D CALML3 CXCL14 ANXA2 HSP90B1 S100A11 PLA2G4D CSTA PIP JUP DSG1 HSPA5 SBSN SPRR1B KRT78 DSC1 SPN PKP1 SERPINB3 KRT80 MYH9 POF1B TPI1 ARL8B GAPDH
